Gene lists read by software from the paper's tables and supplementary files (Rummagene). Names were converted to human gene symbols, whatever the organism studied; row order is not kept.

Genes (1757): A1CF, AAK1, AARD, AASDHPPT, ABCB10, ABCB5, ABCC2, ABCC9, ABCD2, ABHD13, ABHD17C, ABHD18, ABHD6, ACACB, ACADL, ACER3, ACIN1, ACKR3, ACTBL2, ACTMAP, ACTR10, ACTR6, ACVR1C, ACVR2B, ACYP2, ADAM10, ADAM17, ADAM22, ADAMTS5, ADAMTS6, ADAMTSL3, ADCY2, ADD3, ADGRB3, ADGRG7, ADGRL4, ADH5, ADI1, ADIPOQ, ADPRH, ADSS2, AEBP2, AFF2, AFF3, AFF4, AFG2A, AGO4, AGPAT3, AGPAT5, AHDC1, AKAP13, AKAP19, AKT1S1, ALDH1A2, ALG9, ALKBH5, ALPK3, ALS2, AMACR, AMER1, AMFR, AMPD3, AMPH, ANAPC1, ANGEL2, ANK2, ANKDD1A, ANKRD11, ANKRD12, ANKRD18A, ANKRD33B, ANKRD55, ANKS1A, ANP32E, ANTXR1, AP1S3, APELA, APLF, APOL6, AQP11, AQP4, ARFGEF3, ARFRP1, ARHGAP19, ARHGAP21, ARHGAP28, ARHGAP29, ARHGAP32, ARHGAP5, ARHGAP6, ARHGEF26, ARHGEF35, ARID4A, ARIH1, ARK2N, ARL15, ARL4A, ARL6IP1, ARL8B, ARMC9, ARMH4, ARPC3, ARPP19, ARRDC3, ARSK, ASAH1, ASB15, ASB4, ASNSD1, ASPH, ATAD2B, ATAD5, ATF1, ATF2, ATF7IP2, ATG2B, ATG3, ATG5, ATL1, ATL3, ATP11C, ATP2A2, ATP2B3, ATP6V1G3, ATP8A1, ATP9A, ATRNL1, ATRX, ATXN1, ATXN3, ATXN7, ATXN7L1, AZIN1, B3GALT2, B3GAT1, B3GLCT, B4GALT6, BACE1, BACH2, BBS5, BBS7, BCAP29, BCAR3, BCL11A, BCL11B, BCL2L15, BCLAF1, BCOR, BCORL1, BCR, BDP1, BEX2, BHLHE22, BMI1, BMP2K, BMP3, BMP7, BMPR2, BOLL, BPNT2, BRWD1, BRWD3, BTBD3, BTBD8, BTF3, BTF3L4, BZW1, C17orf75, C1GALT1, C1orf21, C21orf91, C2CD2, C2CD4A, C2CD4B, C2orf66, C2orf68, C2orf69, C3orf38, C3orf70, C4orf51, C6orf132, C6orf47, C9orf40, CABLES2, CACNA1A, CACNA1B, CACNB4, CACYBP, CADM2, CALB1, CALM1, CAMK1D, CAMSAP2, CAMTA1, CAPN7, CARD8, CAV1, CAV2, CAVIN4, CBL, CBLN2, CBX1, CBX3, CBX5, CCAR1, CCDC117, CCDC169, CCDC169-SOHLH2, CCDC186, CCDC34, CCDC68, CCDC71L, CCDC88A, CCL28, CCNA2, CCNT1, CCNYL1, CCSER1, CD164, CD24, CD36, CD47, CD72, CDC14A, CDC27, CDC42BPB, CDCA4, CDCA7, CDCA7L, CDH10, CDH8, CDK1, CDK13, CDK19, CDK6, CDYL, CELF1, CELF2, CELSR1, CEMIP2, CENPH, CEP63, CEP85L, CEP97, CEPT1, CFAP418, CFHR5, CFLAR, CFTR, CHCHD7, CHD6, CHD9, CHML, CHMP2B, CHMP4B, CHORDC1, CHRAC1, CHST14, CHSY1, CKS2, CLASP2, CLCA2, CLDN12, CLEC1A, CLEC2B, CLINT1, CLOCK, CLPX, CLTC, CLU, CLUH, CLVS2, CMTM3, CNBP, CNEP1R1, CNGB3, CNKSR2, CNOT6L, CNST, CNTN1, CNTN4, CNTNAP2, COA1, COG3, COL15A1, COL19A1, COL21A1, COL25A1, COL5A1, COL5A2, COMMD3-BMI1, CORIN, COX15, CPD, CPEB1, CPEB2, CPLX1, CPNE3, CPNE4, CPNE8, CPSF2, CPSF7, CPT1A, CRADD, CREB1, CREB3L2, CREB5, CREBRF, CREG2, CREM, CRLS1, CRMP1, CSDE1, CSK, CSMD3, CSNK1G1, CSNK1G3, CSRNP2, CSRNP3, CSTF3, CTBP1, CTF1, CTNND2, CTSC, CTSS, CTTNBP2, CUL3, CUL5, CWC15, CWF19L2, CXADR, CXCL14, CXCR4, CXXC4, CYBB, CYCS, CYP17A1, CYP1B1, CYRIB, CYSLTR1, DAXX, DAZ1, DAZ3, DBN1, DBT, DCAF4L1, DCC, DCDC1, DCDC2, DCP1A, DCT, DCTN6, DCUN1D1, DCUN1D3, DCUN1D5, DDHD1, DDX21, DDX3X, DDX3Y, DDX46, DENND11, DENND1B, DENND4C, DEPDC1B, DESI2, DGCR8, DGKB, DGKH, DGLUCY, DHH, DHX33, DIDO1, DIP2A, DIRAS2, DIS3, DIXDC1, DKK3, DLX1, DMAC1, DMD, DMRTB1, DNAJA2, DNAJB14, DNAJC27, DNM3, DOCK9, DPH6, DPP8, DPY19L1, DPY19L4, DPYSL3, DR1, DSC2, DSCAM, DSEL, DSG2, DTD2, DTL, DTWD2, DUSP19, DUSP3, DUSP7, DYNC1LI2, DYNLT3, DYRK1A, DZIP3, EBF1, EBF2, ECHS1, ECT2, EDA2R, EDEM3, EDIL3, EEF1A1, EEPD1, EFNB3, EFR3A, EGFL8, EHMT1, EIF1, EIF2S2, EIF4E, EIF4E3, EIF5, ELAPOR2, ELAVL1, ELAVL2, ELK4, ELL, ELL2, ELMOD2, ELOVL5, EMC8, EML4, ENAH, ENOPH1, ENOX2, ENPP1, ENPP2, ENTPD1, ENTPD7, ENTREP3, EPAS1, EPB41L4A, EPC1, EPHA5, EPM2AIP1, ERAP1, ERAP2, ERBIN, ERCC6, ERLIN2, ERMAP, ERP44, ESCO2, ESX1, ESYT2, ESYT3, ETNK1, EVI2B, EVI5, EXOC1, EYA4, EZR, F2RL1, F9, FAM120A, FAM13A, FAM149B1, FAM161A, FAM168B, FAM169A, FAM199X, FAM20B, FAM3C, FAM53B, FAM53C, FAM76A, FAM76B, FAM81A, FAM91A1, FAN1, FAR1, FARS2, FAT1, FAXC, FBXL2, FBXL3, FBXO11, FBXO22, FBXO28, FBXO33, FBXO45, FBXW2, FBXW7, FCHO2, FER, FERMT2, FGF2, FGF5, FGFR1OP2, FGFR3, FGG, FHDC1, FILIP1, FJX1, FKBP1A, FLI1, FLT1, FMC1-LUC7L2, FMN1, FMNL3, FMR1, FNBP4, FNDC3A, FNIP2, FOS, FOXA2, FOXJ2, FOXJ3, FOXL2NB, FOXO3, FPGT, FRK, FRMD4B, FRMD6, FRS2, FSAF1, FSTL1, FTHL17, FTO, FUT4, FUT9, FYCO1, FZD3, FZD4, G2E3, G3BP2, GABARAPL2, GABPB1, GABPB2, GABRA4, GABRB1, GABRB2, GABRG1, GADD45A, GALNT1, GALNT4, GALNT9, GATA6, GCA, GCLC, GCNT1, GCSAML, GDPD1, GEMIN2, GEMIN5, GFPT1, GFPT2, GFRA1, GID4, GIMAP2, GJA1, GKAP1, GLCCI1, GLCE, GLI3, GLIS1, GLRA3, GLS, GLYATL2, GNAO1, GNAQ, GNAT1, GNB2, GNB4, GNL3L, GNRHR, GNS, GOLGA4, GOLGA8H, GOLGA8J, GOLGA8M, GOLT1B, GPAM, GPATCH2, GPATCH2L, GPC4, GPLD1, GPR137B, GPR155, GPR22, GPR63, GPR75, GPR85, GRIA3, GRIK2, GRK3, GRK6, GSK3B, GSPT1, GTF2A1, GTF2IRD2, GTF2IRD2B, GTF3C4, GTPBP10, GUCY1A1, GUCY1A2, GUCY1B1, GYG2, HACD3, HACE1, HAPLN1, HAPSTR1, HBS1L, HCFC2, HCN1, HDAC4, HDAC9, HECA, HECTD2, HELB, HELZ, HEMGN, HERC1, HERC4, HERPUD1, HERPUD2, HIF1A, HIF1AN, HLF, HLTF, HMGCS1, HMGXB4, HNRNPA3, HNRNPC, HNRNPH2, HNRNPH3, HNRNPR, HNRNPUL2, HOOK3, HOXB7, HS3ST3A1, HS3ST3B1, HS6ST2, HSD17B12, HSPA12A, HSPA4, HSPA8, HTR5A, HYCC2, HYPK, ICE2, ICOS, ID4, IER3IP1, IFI44L, IFNGR1, IFT56, IFT70A, IFT80, IFT81, IGF2BP3, IGSF9B, IKBIP, IKZF1, IKZF2, IL10, IL12B, IL17RB, IL1A, IL1R1, IL6R, ILF3, INHBB, INO80D, INPPL1, INSIG1, INSIG2, INTS15, IPMK, IPO7, IPO9, IQCJ-SCHIP1, IQSEC3, IRAK1BP1, IREB2, ITGA6, ITGAV, ITPR1, ITPR2, ITPRID2, JADE3, JAG2, JAK2, JAKMIP2, JAKMIP3, JMY, JPH1, KANSL1, KANSL1L, KAT2B, KAT6A, KAZN, KBTBD8, KCMF1, KCNC1, KCNH8, KCNIP4, KCNJ3, KCNN3, KCNS2, KCTD10, KCTD12, KCTD14, KCTD15, KDELR2, KDELR3, KDM1B, KDM4C, KDM6A, KDSR, KHDC4, KIF2A, KIF3B, KIF5C, KLF4, KLF6, KLF7, KLF8, KLF9, KLHL15, KLHL24, KLHL25, KLHL28, KLHL4, KLHL8, KLHL9, KMT2D, KNTC1, KPNA4, KRAS, KRIT1, KTN1, L2HGDH, LARP1B, LARP4, LATS1, LCLAT1, LCORL, LCP2, LEKR1, LEMD3, LEPR, LEPROT, LIN7A, LIN7C, LMLN, LMO3, LNPK, LNX1, LONRF2, LPAR1, LPCAT3, LPL, LPP, LRATD1, LRP6, LRRC1, LRRC27, LRRC28, LRRC49, LRRC58, LRRC8A, LRRC8C, LRRTM3, LRRTM4, LSAMP, LSM12, LSM8, LTBP1, LUC7L2, LUZP1, LVRN, LYRM7, LYSMD3, LYST, LZTFL1, MACC1, MACF1, MACIR, MACROD2, MACROH2A1, MAF, MAFB, MAGEA10, MAML1, MAN2A1, MAP2, MAP3K13, MAP3K2, MAP4, MAP7, MAPDA, MAPK10, MAPK4, MATCAP2, MATR3, MBD2, MBLAC2, MBNL1, MBOAT2, MBP, MBTPS1, MCC, MCHR2, MCTS1, MDFIC, MDM4, MDN1, ME2, MECP2, MED13, MED13L, MED23, MED28, MED4, MEF2A, MEIS2, METTL16, MEX3B, MEX3C, MEX3D, MFAP3L, MGAT5B, MGST1, MICAL2, MID1IP1, MIER1, MIER3, MINDY2, MISO1, MITF, MMAA, MMAB, MMD, MMGT1, MMP2, MN1, MOB1B, MORC4, MOSPD1, MPHOSPH9, MPZL2, MPZL3, MRC1, MREG, MRPL20, MRPS10, MSI1, MSI2, MSL2, MSMO1, MSTN, MTDH, MTF1, MTHFD2L, MTM1, MTPAP, MTSS1, MTUS2, MTX3, MUC15, MUC19, MYEF2, MYL1, MYO1B, MYO5A, MYOM1, MYT1L, MZT1, N4BP2L1, N4BP2L2, NAA16, NAA30, NAA50, NAB1, NAP1L2, NAV2, NAV3, NBEA, NBR1, NCOR1, NDUFC2-KCTD14, NECAB1, NEDD4, NEK7, NEMF, NEURL3, NEXMIF, NF1, NFAT5, NFATC2, NFATC3, NFE2L3, NFIA, NFIB, NFKBIA, NGF, NHLRC2, NINL, NIPA2, NIPBL, NIPSNAP2, NLK, NLRP2B, NNT, NOG, NOL4, NOL8, NOS1AP, NOTCH2, NOVA1, NPR3, NR3C2, NR6A1, NRG1, NRK, NRXN1, NSD2, NSD3, NSL1, NTN4, NUAK1, NUDCD1, NUDCD2, NUDT12, NUDT16, NUDT4, NUFIP1, NUFIP2, NUP188, NUP214, OCLN, OLAH, ONECUT2, OPHN1, OPRK1, OPRM1, OR7A5, ORC2, OSBP, OSBPL10, OSBPL8, OSM, OTUD6B, OTULINL, OTX2, OXR1, P2RY1, P3R3URF-PIK3R3, PABPC5, PAFAH1B2, PAG1, PAGE5, PAIP1, PAIP2B, PAK2, PAK4, PAK5, PALM2AKAP2, PALS1, PAPOLA, PAPPA, PAQR5, PARD6B, PARG, PARP16, PARPBP, PATZ1, PAX6, PBRM1, PBX2, PCBP1, PCBP2, PCBP4, PCDH11X, PCDH15, PCDH19, PCDH7, PCDHGA12, PCGF3, PCGF5, PCLO, PCM1, PCNA, PCSK1, PCSK5, PDE10A, PDE4D, PDE7B, PDGFRA, PDK3, PDK4, PDS5B, PELI2, PEX10, PEX13, PEX5L, PGAP1, PGD, PGM2L1, PGM3, PHC3, PHF12, PHF2, PHF20L1, PHF3, PHF6, PHIP, PHTF2, PI4KB, PIAS1, PIAS2, PIGN, PIK3CA, PIK3CB, PIK3CG, PIK3R1, PIK3R3, PIKFYVE, PIP4K2A, PIP4P2, PITPNB, PITPNC1, PITX2, PIWIL4, PJA2, PKNOX1, PLA2G12A, PLAG1, PLAGL1, PLCB1, PLCG2, PLCH1, PLCXD3, PLEKHB2, PLEKHM3, PLGRKT, PLK2, PLLP, PLPPR1, PLPPR5, PLRG1, PLXDC2, PMPCB, PMS1, PNISR, PNPLA4, PNPLA8, POC1B-GALNT4, POFUT4, POLE2, POLR1F, POU2F1, POU3F2, POU4F1, POU4F2, PPFIA2, PPIG, PPIL4, PPM1A, PPM1B, PPM1D, PPM1K, PPP1R12B, PPP1R14B, PPP1R3D, PPP1R9A, PPP2R5E, PPP3CA, PPP3R1, PPP4R2, PPP4R3B, PPP6R3, PPTC7, PRCP, PRDM10, PRDM2, PRDM5, PREX2, PRKAA1, PRKAA2, PRKAR1A, PRKAR2B, PRKCE, PRKX, PRLR, PRMT6, PROS1, PROSER1, PROX2, PRPF38A, PRPF40A, PRR27, PRRC1, PRRC2C, PRTG, PSIP1, PSMD11, PSTPIP2, PTAR1, PTBP2, PTBP3, PTCD3, PTCH1, PTEN, PTGDR2, PTGER2, PTGER3, PTK2, PTPN12, PTPN4, PTPN9, PTPRG, PTPRR, PURB, PURG, PXDNL, PXYLP1, PYCR1, QKI, RAB11FIP2, RAB11FIP4, RAB22A, RAB23, RAB27B, RAB30, RAB31, RAB33B, RAB3C, RAB40B, RAD21, RAD23A, RAD23B, RAD51AP1, RAD54L2, RADX, RALGAPA1, RALGPS2, RALYL, RAN, RANBP3L, RAP2A, RAPGEF2, RAPGEF5, RAPGEF6, RAPH1, RB1CC1, RBBP8, RBFOX1, RBL1, RBM24, RBMS3, RC3H1, RCAN3, RCC1, RCHY1, RDH16, REEP3, REEP5, RELCH, REST, REV1, RFESD, RFK, RFPL4B, RGS22, RGS3, RGS4, RHOA, RHOB, RICTOR, RIMKLB, RIMOC1, RIMS3, RLIM, RMND5A, RNF11, RNF111, RNF138, RNF14, RNF149, RNF168, RNF19A, RNF19B, RNF2, RNF207, RNF212, RNF212B, RNF217, RNF32, RNF38, RNF6, RNF7, RNGTT, RNPS1, RO60, ROBO1, ROBO2, ROCK2, RP2, RPF1, RPGRIP1L, RPIA, RPL36A-HNRNPH2, RPP30, RPRD1A, RPRM, RPS16, RPS27L, RPS29, RPS6KA6, RPS6KB1, RRAGD, RSBN1, RTL5, RTN1, RTN4RL1, RUFY2, RUNX1T1, RUVBL1, RYBP, RYK, SAMD8, SANBR, SAR1A, SARAF, SASS6, SATB1, SCAF11, SCAI, SCAMP1, SCG2, SCHIP1, SCLT1, SCML1, SCML2, SCN9A, SCP2, SDC2, SDE2, SEC22C, SEC61B, SEC62, SEC63, SEL1L, SELENOF, SELENOI, SEMA3A, SEMA4B, SEMA6D, SENP7, SEPSECS, SERBP1, SERINC5, SERPINB12, SERTAD2, SESN3, SESTD1, SET, SETBP1, SETD6, SETDB2, SF3B1, SF3B3, SFR1, SGCZ, SGIP1, SGPL1, SH3BGRL2, SH3BP2, SH3GL2, SH3RF1, SH3TC2, SHPRH, SHTN1, SIK1, SIKE1, SINHCAF, SIPA1L2, SIRAL1, SIX4, SKIL, SLAMF1, SLBP, SLC10A7, SLC15A2, SLC16A7, SLC18B1, SLC19A3, SLC1A1, SLC1A2, SLC1A3, SLC22A16, SLC22A7, SLC25A16, SLC25A21, SLC25A24, SLC25A32, SLC25A36, SLC25A44, SLC25A53, SLC26A4, SLC28A3, SLC2A13, SLC30A1, SLC30A5, SLC30A6, SLC31A1, SLC33A1, SLC38A10, SLC39A10, SLC39A12, SLC43A2, SLC44A1, SLC44A5, SLC45A4, SLC4A10, SLC4A4, SLC4A5, SLC5A1, SLC6A11, SLC6A3, SLC7A11, SLC8A1, SLC9C2, SLCO4C1, SLF2, SLITRK6, SLMAP, SLU7, SMAD4, SMAD5, SMAD6, SMARCA1, SMARCD1, SMIM10L1, SMNDC1, SMYD2, SNAP23, SNRPD1, SNRPD3, SNX27, SOAT1, SOCS4, SOCS6, SOHLH2, SORBS2, SORT1, SOS1, SOWAHC, SOX15, SOX9, SP3, SPATA13, SPATA22, SPATS2L, SPC25, SPCS1, SPCS2, SPEN, SPIN3, SPIN4, SPINK7, SPIRE1, SPOCK1, SPOPL, SPRED1, SPRY2, SPTLC3, SRCIN1, SREK1, SREK1IP1, SRGAP2, SRP14, SRSF1, SRSF11, SRSF7, SRSF8, SS18, SSR1, ST18, ST3GAL6, ST6GALNAC3, ST8SIA3, STAG2, STAM2, STARD3NL, STARD4, STAT1, STK17A, STK39, STK4, STMN2, STOX2, STRBP, STRN, STT3A, STXBP5, STYX, SUB1, SUCO, SUDS3, SULT1C4, SUSD5, SV2B, SYNCRIP, SYNDIG1L, SYNE2, SYNJ1, SYNJ2BP, SYPL1, SYT15, TAB2, TAB3, TAF4, TAF5, TAF9B, TAL1, TANC1, TAOK1, TAOK3, TAPT1, TASOR, TBC1D14, TBC1D16, TBC1D19, TBC1D30, TBC1D8B, TBCCD1, TBL1XR1, TBP, TBX18, TBX22, TC2N, TCF20, TCF24, TCF7L2, TCHP, TDG, TEAD1, TENT2, TENT4A, TENT4B, TET1, TET2, TFDP3, TFPI2, TFRC, TGFBR1, TGFBR3, THAP1, THAP2, THAP3, THAP5, THBS1, THG1L, THOC2, THRAP3, THSD7A, THSD7B, THUMPD1, TIA1, TIGAR, TJP2, TKTL2, TLL1, TLL2, TLNRD1, TLR4, TM9SF2, TMCO1, TMCO5A, TMED4, TMED5, TMED7, TMEM107, TMEM123, TMEM129, TMEM132B, TMEM135, TMEM139, TMEM158, TMEM167B, TMEM169, TMEM192, TMEM196, TMEM236, TMEM245, TMEM248, TMEM254, TMEM255A, TMEM33, TMEM38B, TMEM39A, TMEM41B, TMEM45B, TMEM50B, TMEM71, TMEM80, TMEM87A, TMT1A, TMTC1, TNFSF13B, TNNI1, TNPO1, TNRC18, TNRC6B, TOMM20, TOP1, TOP2A, TOP2B, TOPORS, TOR1A, TP53BP1, TP53INP1, TPBG, TPR, TRAF6, TRAM2, TRAPPC1, TRAPPC10, TRAPPC8, TRDMT1, TRIM13, TRIM2, TRIM33, TRIM44, TRIM52, TRIM59, TRIM60, TRIP11, TRIP12, TRMT10A, TRMT5, TRPC1, TRPC5, TRPM3, TRPM7, TRUB1, TSC1, TSC22D2, TSN, TSPAN16, TSPAN2, TSPAN3, TSPAN5, TSTD2, TTC13, TTC28, TTC38, TTC39B, TTPA, TUBE1, TWNK, TWSG1, TXK, TXLNA, TXNDC8, TXNDC9, TXNRD1, TYW3, U2SURP, UBE2A, UBE2D1, UBE2G1, UBE2K, UBE2L3, UBE2W, UBL3, UBR2, UGGT1, UGT3A1, UGT8, UMAD1, UNC45B, UQCC4, UQCC6, UQCRB, URI1, USB1, USP12, USP15, USP24, USP25, USP31, USP33, USP38, USP48, USP49, USP9X, UTP23, UXS1, VAMP2, VARS2, VASH2, VASP, VAX1, VEGFA, VEZT, VHL, VIM, VMA21, VPS13C, VPS37A, VSTM4, VTA1, VWA5A, WAPL, WASF1, WASF3, WASHC3, WDFY1, WDR17, WDR26, WDR36, WDR37, WDR47, WDR48, WDR89, WDTC1, WEE1, WNK3, WNT16, WNT3, WNT5A, WTAP, WWC1, XK, XPC, XPO4, XPR1, XRN1, XRN2, XTBD1, YAF2, YES1, YIPF6, YOD1, YPEL2, YWHAE, YWHAZ, YY2, ZBTB10, ZBTB14, ZBTB20, ZBTB33, ZBTB41, ZBTB44, ZBTB5, ZBTB7A, ZC2HC1A, ZC3H12B, ZC3H12C, ZC3HAV1L, ZCCHC10, ZDBF2, ZDHHC15, ZDHHC17, ZDHHC21, ZDHHC6, ZEB1, ZEB2, ZFAND3, ZFAND4, ZFAND5, ZFHX3, ZFHX4, ZFP36L1, ZFP69, ZFPM2, ZFR, ZFX, ZFYVE28, ZIM3, ZKSCAN8, ZMAT1, ZMAT3, ZMYM4, ZMYND11, ZMYND19, ZNF100, ZNF106, ZNF12, ZNF135, ZNF148, ZNF154, ZNF189, ZNF19, ZNF22, ZNF229, ZNF230, ZNF236, ZNF24, ZNF260, ZNF264, ZNF267, ZNF275, ZNF276, ZNF277, ZNF280C, ZNF281, ZNF304, ZNF333, ZNF334, ZNF347, ZNF37A, ZNF407, ZNF41, ZNF451, ZNF484, ZNF492, ZNF507, ZNF516, ZNF518A, ZNF519, ZNF528, ZNF529, ZNF561, ZNF569, ZNF578, ZNF582, ZNF608, ZNF615, ZNF616, ZNF652, ZNF658, ZNF662, ZNF670, ZNF680, ZNF681, ZNF711, ZNF713, ZNF716, ZNF736, ZNF750, ZNF80, ZNF831, ZNF91, ZNHIT6, ZPBP2, ZPLD1, ZSCAN30, ZXDB, ZYG11B, ZZZ3
Column: 12967_2024_5876_MOESM7_ESM.xlsx-hsa-miR-548ar-3p-hsa-miR-548ar-3p

Genes (2031): A1CF, AAK1, AARD, AASDHPPT, ABCB10, ABCB5, ABCB7, ABCC2, ABCC9, ABCD2, ABHD13, ABHD17C, ABHD18, ABHD6, ABI2, ABT1, ACACB, ACADL, ACER3, ACIN1, ACKR3, ACTBL2, ACTMAP, ACTR10, ACTR2, ACTR6, ACVR1C, ACVR2B, ACYP2, ADAM10, ADAM17, ADAM22, ADAMTS5, ADAMTS6, ADAMTSL3, ADCY2, ADD3, ADGRB3, ADGRG7, ADGRL4, ADH5, ADI1, ADIPOQ, ADPRH, ADSS2, AEBP2, AFAP1, AFF2, AFF3, AFF4, AFG2A, AGO4, AGPAT3, AGPAT5, AHDC1, AKAP1, AKAP13, AKAP19, AKT1S1, AKT3, ALDH1A2, ALG9, ALKBH5, ALPK3, ALS2, AMACR, AMDHD1, AMER1, AMFR, AMOT, AMPD3, AMPH, ANAPC1, ANGEL2, ANK2, ANKDD1A, ANKRD11, ANKRD12, ANKRD13C, ANKRD18A, ANKRD33B, ANKRD55, ANKS1A, ANP32E, ANTXR1, AP1S3, APELA, APLF, APOL6, APP, AQP11, AQP4, ARFGEF3, ARFRP1, ARHGAP19, ARHGAP21, ARHGAP28, ARHGAP29, ARHGAP31, ARHGAP32, ARHGAP5, ARHGAP6, ARHGEF26, ARHGEF35, ARID2, ARID4A, ARIH1, ARK2N, ARL15, ARL4A, ARL6IP1, ARL8B, ARMC9, ARMH4, ARPC3, ARPP19, ARRDC3, ARSK, ASAH1, ASAP1, ASB15, ASB4, ASCC3, ASNSD1, ASPH, ATAD2B, ATAD5, ATF1, ATF2, ATF7IP2, ATG2B, ATG3, ATG5, ATL1, ATL3, ATP11C, ATP2A2, ATP2B3, ATP6V0A2, ATP6V1G3, ATP8A1, ATP9A, ATRNL1, ATRX, ATXN1, ATXN3, ATXN7, ATXN7L1, AVL9, AZIN1, B3GALT2, B3GAT1, B3GLCT, B4GALT6, BACE1, BACH2, BAZ1A, BBS5, BBS7, BCAP29, BCAR3, BCL11A, BCL11B, BCL2L15, BCLAF1, BCOR, BCORL1, BCR, BDP1, BEX2, BHLHE22, BIRC5, BLCAP, BLOC1S4, BLOC1S6, BMAL1, BMI1, BMP2K, BMP3, BMP7, BMPR2, BOLL, BPNT2, BRD10, BRD3, BRINP3, BRWD1, BRWD3, BTAF1, BTBD3, BTBD8, BTF3, BTF3L4, BZW1, BZW2, C17orf75, C1GALT1, C1orf21, C21orf91, C2CD2, C2CD4A, C2CD4B, C2orf66, C2orf68, C2orf69, C3orf38, C3orf70, C4orf46, C4orf51, C6orf132, C6orf47, C9orf40, CABLES2, CACNA1A, CACNA1B, CACNB4, CACYBP, CADM2, CALB1, CALCRL, CALM1, CAMK1D, CAMSAP2, CAMTA1, CAPN7, CARD8, CAV1, CAV2, CAVIN4, CBL, CBLN2, CBX1, CBX3, CBX5, CBX8, CCAR1, CCDC117, CCDC169, CCDC169-SOHLH2, CCDC186, CCDC34, CCDC68, CCDC71L, CCDC88A, CCL28, CCN2, CCNA2, CCNJ, CCNT1, CCNT2, CCNYL1, CCSER1, CD164, CD226, CD24, CD36, CD47, CD72, CDC14A, CDC27, CDC42BPB, CDCA4, CDCA7, CDCA7L, CDH10, CDH12, CDH8, CDK1, CDK13, CDK19, CDK6, CDKN2AIP, CDYL, CELF1, CELF2, CELSR1, CEMIP2, CENPH, CEP57, CEP63, CEP85L, CEP97, CEPT1, CERK, CERS3, CFAP418, CFAP97, CFAP97D1, CFHR5, CFLAR, CFTR, CHCHD7, CHD6, CHD9, CHML, CHMP2B, CHMP4B, CHORDC1, CHRAC1, CHST14, CHSY1, CKS2, CLASP2, CLCA2, CLDN12, CLEC1A, CLEC2B, CLINT1, CLOCK, CLPX, CLTC, CLU, CLUH, CLVS2, CMTM3, CNBP, CNEP1R1, CNGB3, CNKSR2, CNOT6L, CNST, CNTLN, CNTN1, CNTN4, CNTNAP2, COA1, COG3, COL13A1, COL15A1, COL19A1, COL21A1, COL25A1, COL4A6, COL5A1, COL5A2, COMMD3-BMI1, CORIN, COX15, CPD, CPEB1, CPEB2, CPLX1, CPNE3, CPNE4, CPNE8, CPSF2, CPSF6, CPSF7, CPT1A, CR1, CRADD, CRBN, CREB1, CREB3L2, CREB5, CREBRF, CREG2, CREM, CRKL, CRLS1, CRMP1, CRPPA, CSDE1, CSK, CSMD3, CSNK1D, CSNK1G1, CSNK1G3, CSRNP2, CSRNP3, CSTF3, CTBP1, CTF1, CTNND2, CTSC, CTSS, CTTNBP2, CUL3, CUL5, CWC15, CWF19L2, CXADR, CXCL14, CXCR4, CXXC4, CYB5B, CYBB, CYCS, CYLD, CYP17A1, CYP1B1, CYP2U1, CYRIB, CYSLTR1, DAXX, DAZ1, DAZ3, DBN1, DBT, DCAF11, DCAF4L1, DCC, DCDC1, DCDC2, DCP1A, DCT, DCTN6, DCUN1D1, DCUN1D3, DCUN1D5, DDHD1, DDR2, DDX21, DDX3X, DDX3Y, DDX46, DDX6, DENND11, DENND1B, DENND4C, DEPDC1B, DESI2, DGCR8, DGKB, DGKE, DGKH, DGLUCY, DHH, DHX33, DIDO1, DIP2A, DIRAS2, DIS3, DIXDC1, DKK3, DLX1, DMAC1, DMD, DMRTB1, DNAJA2, DNAJB14, DNAJC27, DNM3, DNTTIP2, DOCK9, DPH6, DPP8, DPY19L1, DPY19L4, DPYSL3, DR1, DSC2, DSCAM, DSEL, DSG2, DTD2, DTL, DTWD2, DUSP19, DUSP3, DUSP7, DYNC1LI2, DYNLT3, DYRK1A, DZIP3, EBF1, EBF2, ECHS1, ECT2, EDA2R, EDEM3, EDIL3, EEF1A1, EEF2K, EEPD1, EFNB3, EFR3A, EGFL8, EHF, EHMT1, EIF1, EIF2S2, EIF4E, EIF4E3, EIF5, ELAPOR2, ELAVL1, ELAVL2, ELK4, ELL, ELL2, ELMOD2, ELMOD3, ELOVL5, EMC8, EML4, EML6, EMSY, ENAH, ENC1, ENOPH1, ENOX2, ENPP1, ENPP2, ENTPD1, ENTPD4, ENTPD7, ENTREP3, EPAS1, EPB41L3, EPB41L4A, EPC1, EPHA5, EPM2AIP1, ERAP1, ERAP2, ERBIN, ERCC6, ERLIN2, ERMAP, ERP44, ESCO2, ESX1, ESYT1, ESYT2, ESYT3, ETNK1, EVI2B, EVI5, EXOC1, EXOC5, EYA4, EZR, F2RL1, F9, FAM117B, FAM120A, FAM13A, FAM149B1, FAM161A, FAM168B, FAM169A, FAM185A, FAM199X, FAM20B, FAM222B, FAM3C, FAM53A, FAM53B, FAM53C, FAM76A, FAM76B, FAM81A, FAM91A1, FAN1, FAR1, FARS2, FAT1, FAT4, FAXC, FBXL2, FBXL3, FBXO11, FBXO22, FBXO28, FBXO33, FBXO45, FBXW2, FBXW7, FCHO2, FEM1C, FER, FERMT2, FGF13, FGF2, FGF5, FGFR1OP2, FGFR3, FGG, FHDC1, FHIP2A, FILIP1, FJX1, FKBP1A, FLI1, FLRT2, FLT1, FMC1-LUC7L2, FMN1, FMNL2, FMNL3, FMR1, FNBP4, FNDC3A, FNIP2, FOS, FOXA2, FOXJ2, FOXJ3, FOXL2NB, FOXN2, FOXO3, FPGT, FRK, FRMD4B, FRMD6, FRS2, FSAF1, FSTL1, FTHL17, FTO, FUNDC2, FUS, FUT4, FUT9, FYB1, FYCO1, FZD3, FZD4, G2E3, G3BP2, GABARAPL2, GABPB1, GABPB2, GABRA4, GABRB1, GABRB2, GABRG1, GADD45A, GALNT1, GALNT4, GALNT9, GATA6, GCA, GCLC, GCNT1, GCSAML, GDPD1, GEMIN2, GEMIN5, GFI1, GFPT1, GFPT2, GFRA1, GID4, GIMAP2, GJA1, GJD3, GKAP1, GLCCI1, GLCE, GLI3, GLIS1, GLRA3, GLS, GLYATL2, GNAI1, GNAO1, GNAQ, GNAT1, GNB2, GNB4, GNL3L, GNRHR, GNS, GOLGA4, GOLGA8H, GOLGA8J, GOLGA8M, GOLT1B, GOPC, GOT1, GPAM, GPATCH2, GPATCH2L, GPBP1, GPC4, GPLD1, GPR137B, GPR155, GPR22, GPR63, GPR75, GPR85, GRAMD1C, GRIA3, GRIK2, GRK3, GRK4, GRK6, GSK3B, GSPT1, GTF2A1, GTF2IRD2, GTF2IRD2B, GTF3C4, GTPBP10, GUCY1A1, GUCY1A2, GUCY1B1, GYG2, HACD3, HACE1, HAPLN1, HAPSTR1, HBS1L, HCFC2, HCN1, HDAC4, HDAC9, HDGFL3, HECA, HECTD2, HELB, HELZ, HEMGN, HERC1, HERC4, HERPUD1, HERPUD2, HEY1, HHLA1, HIF1A, HIF1AN, HIPK1, HLF, HLTF, HMGA2, HMGB1, HMGB2, HMGCS1, HMGN2, HMGN4, HMGXB4, HNRNPA3, HNRNPC, HNRNPH2, HNRNPH3, HNRNPR, HNRNPUL2, HOOK3, HOXB7, HOXD1, HPS3, HS3ST1, HS3ST3A1, HS3ST3B1, HS6ST2, HSD17B12, HSPA12A, HSPA4, HSPA8, HTR5A, HYCC2, HYPK, ICE2, ICOS, ID4, IDE, IER3IP1, IFI44L, IFNGR1, IFRD1, IFT38, IFT56, IFT70A, IFT80, IFT81, IGF2BP1, IGF2BP3, IGFBP5, IGSF9B, IKBIP, IKZF1, IKZF2, IKZF5, IL10, IL12B, IL17RB, IL1A, IL1R1, IL2RA, IL5RA, IL6R, ILDR1, ILF3, INHBB, INO80D, INPP5A, INPPL1, INSIG1, INSIG2, INTS15, INTS8, IPMK, IPO7, IPO9, IQCJ-SCHIP1, IQSEC3, IRAK1BP1, IREB2, ITGA6, ITGAV, ITPR1, ITPR2, ITPRID2, JADE3, JAG2, JAK2, JAKMIP2, JAKMIP3, JMJD6, JMY, JPH1, KANSL1, KANSL1L, KAT2B, KAT6A, KAZN, KBTBD8, KCMF1, KCNAB1, KCNC1, KCNH8, KCNIP4, KCNJ16, KCNJ3, KCNK6, KCNN3, KCNS2, KCTD10, KCTD12, KCTD14, KCTD15, KCTD21, KDELR2, KDELR3, KDM1B, KDM4C, KDM6A, KDSR, KHDC4, KHSRP, KIF2A, KIF3A, KIF3B, KIF5C, KLF4, KLF6, KLF7, KLF8, KLF9, KLHL15, KLHL24, KLHL25, KLHL28, KLHL29, KLHL4, KLHL42, KLHL8, KLHL9, KLRC3, KMT2D, KMT2E, KNTC1, KPNA4, KRAS, KRIT1, KRT80, KTN1, L2HGDH, LACTB2, LARP1, LARP1B, LARP4, LATS1, LCLAT1, LCORL, LCP2, LDHD, LEFTY1, LEKR1, LEMD3, LEPR, LEPROT, LIN7A, LIN7C, LIPG, LMBR1, LMLN, LMO3, LNPK, LNX1, LONRF2, LPAR1, LPCAT3, LPL, LPP, LRATD1, LRCH1, LRP6, LRRC1, LRRC15, LRRC2, LRRC27, LRRC28, LRRC49, LRRC58, LRRC8A, LRRC8C, LRRTM3, LRRTM4, LSAMP, LSM12, LSM8, LTBP1, LUC7L2, LUZP1, LVRN, LYRM7, LYSMD3, LYST, LZTFL1, MACC1, MACIR, MACROD2, MACROH2A1, MAF, MAFB, MAGEA10, MAML1, MAN2A1, MAP2, MAP3K13, MAP3K2, MAP3K20, MAP3K21, MAP4, MAP7, MAPDA, MAPK1, MAPK10, MAPK4, MAPKAPK5, MARCHF3, MATCAP2, MATR3, MBD2, MBLAC2, MBNL1, MBOAT2, MBP, MBTPS1, MCC, MCHR2, MCTS1, MDFIC, MDM4, MDN1, ME2, MECP2, MED10, MED13, MED13L, MED23, MED28, MED4, MEF2A, MEIS2, METTL16, MEX3B, MEX3C, MEX3D, MFAP3, MFAP3L, MGAT5B, MGST1, MIB1, MICAL2, MID1IP1, MIER1, MIER3, MINDY2, MISO1, MITF, MLLT1, MLX, MMAA, MMAB, MMD, MMGT1, MMP2, MN1, MOB1B, MORC4, MOSPD1, MPHOSPH9, MPZL2, MPZL3, MRC1, MREG, MRGBP, MRPL20, MRPS10, MRPS21, MSI1, MSI2, MSL2, MSMO1, MSRB3, MSTN, MTDH, MTF1, MTHFD2L, MTM1, MTMR3, MTMR4, MTPAP, MTSS1, MTUS2, MTX3, MUC15, MUC19, MYEF2, MYL1, MYO1B, MYO5A, MYOM1, MYRIP, MYSM1, MYT1L, MZT1, N4BP2L1, N4BP2L2, NAA15, NAA16, NAA30, NAA50, NAB1, NAP1L1, NAP1L2, NAV2, NAV3, NBEA, NBR1, NCK1, NCOR1, NDFIP2, NDRG1, NDUFC2-KCTD14, NECAB1, NEDD4, NEK3, NEK7, NEMF, NEURL3, NEXMIF, NF1, NFAT5, NFATC2, NFATC3, NFE2L3, NFIA, NFIB, NFKBIA, NGF, NHLRC2, NHSL1, NINL, NIPA2, NIPBL, NIPSNAP2, NKAIN3, NLK, NLN, NLRP2B, NNT, NOG, NOL4, NOL8, NOS1AP, NOTCH2, NOVA1, NPR3, NR3C2, NR6A1, NRG1, NRK, NRXN1, NSD2, NSD3, NSL1, NT5DC3, NTN4, NUAK1, NUDCD1, NUDCD2, NUDT12, NUDT16, NUDT4, NUFIP1, NUFIP2, NUP153, NUP188, NUP214, OCLN, OLAH, ONECUT2, OPHN1, OPRK1, OPRM1, OR7A5, ORC2, OSBP, OSBPL10, OSBPL8, OSM, OTUD6B, OTULINL, OTX2, OXCT1, OXR1, P2RY1, P3R3URF-PIK3R3, PABPC5, PAFAH1B1, PAFAH1B2, PAG1, PAGE5, PAIP1, PAIP2, PAIP2B, PAK2, PAK4, PAK5, PALLD, PALM2AKAP2, PALS1, PAPOLA, PAPPA, PAPSS1, PAQR3, PAQR5, PARD6B, PARG, PARP15, PARP16, PARPBP, PATZ1, PAX6, PBRM1, PBX2, PCBP1, PCBP2, PCBP4, PCDH11X, PCDH15, PCDH19, PCDH7, PCDHGA12, PCGF3, PCGF5, PCGF6, PCK1, PCLO, PCM1, PCNA, PCSK1, PCSK5, PDE10A, PDE4D, PDE7B, PDGFRA, PDK3, PDK4, PDS5B, PECR, PELI2, PEX10, PEX13, PEX5L, PGAP1, PGD, PGM2L1, PGM3, PHC3, PHF12, PHF14, PHF2, PHF20L1, PHF3, PHF6, PHIP, PHTF2, PI4KB, PIAS1, PIAS2, PIGN, PIK3CA, PIK3CB, PIK3CG, PIK3R1, PIK3R3, PIKFYVE, PIP4K2A, PIP4P2, PITPNB, PITPNC1, PITX2, PIWIL4, PJA2, PKIA, PKNOX1, PLA2G12A, PLAG1, PLAGL1, PLCB1, PLCG2, PLCH1, PLCXD3, PLEKHA8, PLEKHB2, PLEKHM3, PLGRKT, PLK2, PLLP, PLPPR1, PLPPR4, PLPPR5, PLRG1, PLXDC2, PMPCB, PMS1, PNISR, PNPLA4, PNPLA8, PNRC2, POC1B-GALNT4, POFUT1, POFUT4, POLE2, POLR1F, POU2F1, POU3F2, POU4F1, POU4F2, PPFIA2, PPIG, PPIL4, PPM1A, PPM1B, PPM1D, PPM1K, PPP1R12A, PPP1R12B, PPP1R14B, PPP1R3D, PPP1R9A, PPP2R1B, PPP2R5E, PPP3CA, PPP3R1, PPP4R2, PPP4R3B, PPP6R3, PPTC7, PRCP, PRDM10, PRDM2, PRDM5, PREX2, PRKAA1, PRKAA2, PRKAR1A, PRKAR2B, PRKCE, PRKX, PRLR, PRMT6, PROS1, PROSER1, PROX1, PROX2, PRPF38A, PRPF40A, PRR27, PRRC1, PRRC2C, PRTG, PSAP, PSIP1, PSMD11, PSTPIP2, PTAR1, PTBP2, PTBP3, PTCD3, PTCH1, PTCHD1, PTEN, PTGDR2, PTGER2, PTGER3, PTK2, PTPN12, PTPN4, PTPN9, PTPRG, PTPRR, PURB, PURG, PXDNL, PXYLP1, PYCR1, QKI, RAB11FIP2, RAB11FIP4, RAB22A, RAB23, RAB27B, RAB30, RAB31, RAB33B, RAB3C, RAB40B, RAD21, RAD23A, RAD23B, RAD51AP1, RAD54L2, RADX, RALGAPA1, RALGPS2, RALYL, RAN, RANBP3L, RAP2A, RAP2B, RAP2C, RAPGEF2, RAPGEF5, RAPGEF6, RAPH1, RASEF, RB1CC1, RBBP8, RBFOX1, RBL1, RBM24, RBM3, RBMS1, RBMS2, RBMS3, RBPJ, RBPMS, RC3H1, RCAN3, RCC1, RCHY1, RDH16, REEP3, REEP5, RELCH, REST, REV1, RFESD, RFK, RFPL4B, RFX7, RGL1, RGS22, RGS3, RGS4, RHOA, RHOB, RICTOR, RIMKLB, RIMOC1, RIMS3, RLIM, RMND5A, RNF11, RNF111, RNF138, RNF14, RNF146, RNF149, RNF168, RNF19A, RNF19B, RNF2, RNF207, RNF212, RNF212B, RNF217, RNF32, RNF38, RNF6, RNF7, RNGTT, RNPS1, RO60, ROBO1, ROBO2, ROCK2, RP2, RPF1, RPGRIP1L, RPIA, RPL36A-HNRNPH2, RPLP0, RPP30, RPRD1A, RPRM, RPS16, RPS27L, RPS29, RPS6KA6, RPS6KB1, RRAGD, RSBN1, RSF1, RTKN2, RTL5, RTN1, RTN4RL1, RUFY2, RUNX1T1, RUVBL1, RWDD2B, RYBP, RYK, SAMD8, SANBR, SAR1A, SARAF, SASS6, SATB1, SBNO1, SCAF11, SCAI, SCAMP1, SCG2, SCHIP1, SCIN, SCLT1, SCML1, SCML2, SCN9A, SCP2, SDC2, SDE2, SEC22C, SEC61B, SEC62, SEC63, SEL1L, SELENOF, SELENOI, SELENOT, SEMA3A, SEMA4B, SEMA6D, SENP7, SEPSECS, SEPTIN10, SEPTIN2, SEPTIN7, SERBP1, SERINC5, SERPINB12, SERTAD2, SESN3, SESTD1, SET, SETBP1, SETD6, SETDB2, SETX, SF3B1, SF3B3, SFR1, SFRP1, SGCZ, SGIP1, SGPL1, SH2D1A, SH3BGRL2, SH3BP2, SH3GL2, SH3RF1, SH3TC2, SHISA9, SHMT1, SHPRH, SHTN1, SIK1, SIKE1, SINHCAF, SIPA1L2, SIRAL1, SIX4, SKA2, SKIL, SLAMF1, SLBP, SLC10A7, SLC15A2, SLC16A1, SLC16A7, SLC16A9, SLC18B1, SLC19A3, SLC1A1, SLC1A2, SLC1A3, SLC22A16, SLC22A7, SLC25A16, SLC25A21, SLC25A24, SLC25A32, SLC25A36, SLC25A44, SLC25A53, SLC26A4, SLC28A3, SLC2A13, SLC30A1, SLC30A5, SLC30A6, SLC31A1, SLC33A1, SLC35D3, SLC38A10, SLC39A10, SLC39A12, SLC43A2, SLC44A1, SLC44A5, SLC45A4, SLC46A2, SLC4A10, SLC4A4, SLC4A5, SLC5A1, SLC6A11, SLC6A3, SLC71A1, SLC7A11, SLC8A1, SLC9C2, SLCO4C1, SLF2, SLITRK6, SLMAP, SLU7, SLX4, SMAD1, SMAD4, SMAD5, SMAD6, SMARCA1, SMARCAD1, SMARCC1, SMARCD1, SMIM10L1, SMNDC1, SMYD2, SNAP23, SNRPD1, SNRPD3, SNX1, SNX10, SNX18, SNX27, SOAT1, SOCS4, SOCS6, SOHLH2, SORBS2, SORT1, SOS1, SOWAHC, SOX15, SOX4, SOX9, SP3, SPATA13, SPATA22, SPATS2L, SPC25, SPCS1, SPCS2, SPEN, SPIN3, SPIN4, SPINK7, SPIRE1, SPOCK1, SPOPL, SPPL2A, SPRED1, SPRY1, SPRY2, SPTLC3, SRCIN1, SREK1, SREK1IP1, SRGAP2, SRP14, SRP19, SRSF1, SRSF11, SRSF7, SRSF8, SS18, SSR1, ST18, ST3GAL6, ST6GAL2, ST8SIA3, ST8SIA4, STAG2, STAM2, STARD3NL, STARD4, STAT1, STK17A, STK39, STK4, STMN2, STOX2, STRBP, STRN, STT3A, STXBP5, STYX, SUB1, SUCO, SUDS3, SULT1C4, SUSD5, SV2B, SYNCRIP, SYNDIG1L, SYNE2, SYNJ1, SYNJ2BP, SYPL1, SYT15, SYT4, TAB2, TAB3, TAF4, TAF5, TAF9B, TAFA5, TAL1, TANC1, TAOK1, TAOK3, TAPT1, TASOR, TBC1D14, TBC1D16, TBC1D19, TBC1D2B, TBC1D30, TBC1D8B, TBCCD1, TBL1XR1, TBP, TBX18, TBX22, TC2N, TCF20, TCF24, TCF7L2, TCHP, TDG, TEAD1, TEF, TENT2, TENT4A, TENT4B, TENT5D, TERF2IP, TET1, TET2, TFDP3, TFPI2, TFRC, TGFBR1, TGFBR3, THAP1, THAP2, THAP3, THAP5, THBS1, THG1L, THOC2, THRAP3, THSD7A, THSD7B, THUMPD1, TIA1, TIGAR, TIPRL, TJP2, TKTL2, TLL1, TLL2, TLNRD1, TLR4, TM9SF2, TMCO1, TMCO5A, TMED4, TMED5, TMED7, TMEM107, TMEM121, TMEM123, TMEM129, TMEM132B, TMEM135, TMEM139, TMEM158, TMEM167B, TMEM169, TMEM170A, TMEM192, TMEM196, TMEM236, TMEM245, TMEM248, TMEM254, TMEM255A, TMEM265, TMEM33, TMEM38B, TMEM39A, TMEM41B, TMEM45B, TMEM50B, TMEM71, TMEM80, TMEM87A, TMLHE, TMT1A, TMTC1, TMX1, TNFRSF10D, TNFSF13B, TNNI1, TNPO1, TNPO2, TNRC18, TNRC6B, TOMM20, TOP1, TOP2A, TOP2B, TOPORS, TOR1A, TOR1AIP2, TP53BP1, TP53INP1, TPBG, TPR, TPRG1L, TRAF6, TRAK2, TRAM2, TRAPPC1, TRAPPC10, TRAPPC8, TRDMT1, TRIM13, TRIM2, TRIM33, TRIM44, TRIM52, TRIM59, TRIM60, TRIP11, TRIP12, TRMT10A, TRMT5, TRPC1, TRPC5, TRPM3, TRPM7, TRUB1, TSC1, TSC22D2, TSLIG2, TSLIG3A, TSN, TSPAN16, TSPAN2, TSPAN3, TSPAN5, TSPYL1, TSTD2, TTC13, TTC28, TTC38, TTC39B, TTLL11, TTPA, TUBB2A, TUBE1, TWNK, TWSG1, TXK, TXLNA, TXNDC8, TXNDC9, TXNRD1, TYW3, U2SURP, UBE2A, UBE2D1, UBE2D3, UBE2G1, UBE2G2, UBE2K, UBE2L3, UBE2W, UBE4B, UBL3, UBR2, UGGT1, UGT1A1, UGT3A1, UGT8, UMAD1, UNC119B, UNC45B, UNC5D, UQCC4, UQCC6, UQCRB, URI1, USB1, USP12, USP15, USP24, USP25, USP31, USP33, USP38, USP48, USP49, USP9X, UTP23, UXS1, VAMP2, VARS2, VASH2, VASP, VAX1, VEGFA, VEZF1, VEZT, VHL, VIM, VMA21, VPS13C, VPS37A, VSTM4, VTA1, VWA5A, WAPL, WASF1, WASF2, WASF3, WASHC3, WDFY1, WDR17, WDR26, WDR36, WDR37, WDR47, WDR48, WDR89, WDTC1, WEE1, WNK1, WNK3, WNT16, WNT3, WNT5A, WTAP, WWC1, XK, XKR4, XPC, XPO4, XPR1, XRN1, XRN2, XTBD1, YAF2, YES1, YIPF6, YOD1, YPEL2, YWHAE, YWHAG, YWHAZ, YY2, ZBTB10, ZBTB14, ZBTB20, ZBTB33, ZBTB41, ZBTB44, ZBTB46, ZBTB5, ZBTB7A, ZC2HC1A, ZC3H12B, ZC3H12C, ZC3H15, ZC3HAV1L, ZCCHC10, ZCCHC14, ZDBF2, ZDHHC15, ZDHHC17, ZDHHC21, ZDHHC6, ZEB1, ZEB2, ZFAND3, ZFAND4, ZFAND5, ZFHX3, ZFHX4, ZFP36L1, ZFP69, ZFPM2, ZFR, ZFX, ZFYVE28, ZIM3, ZKSCAN8, ZMAT1, ZMAT3, ZMYM4, ZMYND11, ZMYND19, ZNF100, ZNF106, ZNF12, ZNF135, ZNF148, ZNF154, ZNF189, ZNF19, ZNF22, ZNF229, ZNF230, ZNF236, ZNF24, ZNF260, ZNF264, ZNF267, ZNF275, ZNF276, ZNF277, ZNF280B, ZNF280C, ZNF281, ZNF292, ZNF304, ZNF333, ZNF334, ZNF347, ZNF37A, ZNF407, ZNF41, ZNF451, ZNF484, ZNF492, ZNF507, ZNF516, ZNF518A, ZNF519, ZNF528, ZNF529, ZNF555, ZNF558, ZNF561, ZNF566, ZNF569, ZNF578, ZNF582, ZNF608, ZNF615, ZNF616, ZNF652, ZNF654, ZNF658, ZNF662, ZNF670, ZNF680, ZNF681, ZNF711, ZNF713, ZNF716, ZNF736, ZNF750, ZNF774, ZNF80, ZNF81, ZNF831, ZNF91, ZNHIT6, ZP4, ZPBP2, ZPLD1, ZRANB1, ZSCAN30, ZSWIM6, ZXDB, ZYG11B, ZZZ3
Column: 12967_2024_5876_MOESM7_ESM.xlsx-hsa-miR-548ar-3p-Unnamed_2

Paper: PMC11577717 (part 10 of 12)
